Gene lists read by software from the paper's tables and supplementary files (Rummagene). Names were converted to human gene symbols, whatever the organism studied; row order is not kept.

Genes (33): RBFOX2, IL1R2, ENO1, CANX, EIF2S2, ZFP36L1, PRTN3, F13A1, UBTF, ACTB, DES, A2M, RPL37, EPHB4, ATF4, CPSF1, TMSB4X, SRF, RPLP1, HLA-B, FUT1, MAOB, MT1G, PRPS1, NFIA, EEF1G, RPS29, FGFR2, IL32, RPL30, OPHN1, TNNC1, TPM1
Column: 1752-0509-2-72.nxml--Gene
Caption: hub nodes in the colon cancer specific network. Under the null hypothesis that the 5**2**  The gene interactions that involved 3 known cancer genes in colon cancer-specific gene networkMORF4L2RPL30RBM9TPT1PRPS1IL8CD37MYH9PLAURKIF5ASRFIFITM2RPS9:15*RPS9:275*ENO1HNRPDPHKG2ACTA1F13A1RPS29DESAP3B2EPHB4MAOBTPM1EPHB3ACTBEIF2S2MYL9FUT1

Genes (28): SRF, MORF4L2, RBFOX2, ENO1, PLAUR, EPHB4, PRPS1, KIF5A, PHKG2, CD37, TPT1, ACTB, DES, EIF2S2, HNRNPD, RPL30, RPS29, F13A1, TPM1, FUT1, IFITM2, EPHB3, MYL9, CXCL8, MYH9, ACTA1, AP3B2, MAOB
Column: 1752-0509-2-72.nxml--Gene_1

Paper: PMC2535780
